Paper: PMC5370447
Gene lists read by software from the paper's tables and supplementary files (Rummagene). Names were converted to human gene symbols, whatever the organism studied; row order is not kept.

Column: 12920_2017_250_MOESM2_ESM.xlsx-TableS3_Centroids-Unnamed_1
Caption: ordered within each subgroup by their Euclidean distance to the corresponding centroids (Additional file **2**)  Basal-like samples classification into Basal I and Basal II, and the centroids defining them. Tables S1 and S2 list sample IDs for each basal-like subgroup, Basal I and Basal II; centroids are also provided in Table S3. (XLSX 27 kb)
Genes (65): ADORA3, AIM2, ANKRD22, ASPSCR1, BEND3, C3AR1, CAD, CALHM6, CASP4, CCR1, CD24, CEBPA, CEL, CLEC12A, CLEC1A, CLEC7A, CTSK, CXCL11, CXCR6, DNMT3B, DOCK6, DOK2, DSN1, EGR2, EIF2AK1, FBXL5, FCGR2A, FMO1, FPR3, GARNL3, GBP4, GM2A, GPATCH1, GPR65, HCST, HJURP, HSD11B1, IKZF1, IKZF3, IL2RA, KCTD15, LAP3, LY96, MARCHF1, MXD3, NFS1, PCED1B, PNPLA4, PPM1M, PRKCSH, PSMG3, PSRC1, PTCRA, PTPN22, PTPRC, PYHIN1, RASSF5, RPL36AL, RRP12, SH3BGRL, SNTB1, STK25, SURF6, TIMP3, TPX2

Column: 12920_2017_250_MOESM4_ESM.xlsx-TableS8_TargetsBasalI-Unnamed_3; 12920_2017_250_MOESM4_ESM.xlsx-TableS9_TargetsBasalII-Unnamed_3
Caption: the Wilcoxon test p-values smaller than 0.01 in both METABRIC data sets (Additional file **4**)  Tables S7, S8 and S9. MicroRNAs differentiating between Basal I and Basal II and the corresponding gene targets. Table S7 shows the miRNAs differentially expressed in Basal I and II subgroups, with the corresponding p-value in the METABRIC training and validation sets. Tables S8 and S9 list miRNAs and all gene targets for Basal I and Basal II, respectively. (XLSX 69 kb)
Genes (48): AIM2, ASPSCR1, BEND3, C3AR1, CASP4, CCR1, CD24, CEBPA, CEL, CLEC7A, CTSK, CXCL11, CXCR6, DNMT3B, DOK2, DSN1, EGR2, FBXL5, FCGR2A, FMO1, FPR3, GARNL3, GM2A, GPR65, HJURP, HSD11B1, IKZF1, IKZF3, IL2RA, KCTD15, MIS18A, MXD3, PNPLA4, PRKCSH, PSMG3, PSRC1, PTCRA, PTPRC, PYHIN1, RASSF5, RBFA, RRP12, SH3BGRL, SNTB1, STK25, SURF6, TIMP3, TPX2
